Paper: PMC7984875
Source: Rummagene, which extracts columns of genes from supplementary tables. Genes are given as human symbols even where the study used another organism, and not in the table's order.

Column: BMRI2021-6681925.nxml--Symbol
Caption: downregulated DEmRNAs in OA vs. control, osteolysis vs. control, and OA vs. osteolysis, respectively (**Table 2**)  Top 10 up- and downregulated DEmRNAsOA vs. controlHIST2H4AZNF778RAB8AMYOM2PI3VASH1SNHG28LILRB3UPRTUNC13BCD8AAL157935.2AL121594.1EPHB4F11RYPEL2CHKB-CPT1BZNF80EEF1AKMT3CD8BOsteolysis vs. controlBCORL1RTL5FOSL2CNTNAP3MGAM2ERV3-1TMEM164TMEM56-RWDD3AC013489.1PLVAPPPDPFRPS26HBBRGS6EVPLRIOK3LRRN3Osteolysis vs. OARASSF5FAM118AAL354822.1ZNF587SERPING1LRP1CASP10REC8MTURNCISD2AC093668.3DDA1ARL4AEPB41CR1LDLGAP5
Genes (46): LRRN3 BCORL1 PI3 ZNF778 CD8A DDA1 CASP10 H4C14 ARL4A MGAM2 PPDPF F11R SERPING1 CISD2 EPHB4 RASSF5 MTURN ZNF80 TMEM164 CNTNAP3 CD8B TLCD4-RWDD3 LILRB3 YPEL2 DLGAP5 RAB8A EVPL EEF1AKMT3 RIOK3 RGS6 CR1L ERV3-1 ZNF587 MYOM2 RPS26 RTL5 UPRT VASH1 EPB41 REC8 SIRAL2 FOSL2 UNC13B HBB PLVAP LRP1
